Gene lists read by software from the paper's tables and supplementary files (Rummagene). Names were converted to human gene symbols, whatever the organism studied; row order is not kept.

Genes (389): PSMB9 FGF13 LRP6 KMT2A JAG1 PSMD3 HOXA7 POLR2G EML1 FOXG1 PSMC4 ARB2A ETV5 WNT7B ELL3 RBPJ TCF12 SIX2 HIF1A TERT EDNRA CBFB SFRP2 NR2E1 DAGLA PTPRC POLR2B DNMT3L PSMA2 RAB10 SMAD4 WWTR1 SHC4 FOXP1 ASPM NKAP RACGAP1 CFL1 TRIM6 POLR2I DAGLB POLR2E ERBB4 SOX5 EPCAM DCT MEOX1 PITX2 PSME4 CUL3 METTL3 NRP1 SOX9 ZNRF3 SEMA3D CTNNA1 CTNNB1 MAPK3 SEMA4F KDM4C ZSCAN10 PSMD1 PWP1 POLR2K PSMA4 NOLC1 TBX3 CDK12 TEAD3 PSMB4 EDN3 SART3 WNT3A RUNX2 ETV6 EDNRB KIT SAV1 HMGA2 LDB1 SOX21 FZD1 ATXN1L LDB2 POLR2H DRD2 DMRTA2 FN1 KDM2B SEMA5B PSMB2 RAF1 FZD9 SEMA6A PAX8 FRZB HES5 SEMA4G CTC1 PSMD13 ELAVL1 XRCC5 ARHGEF2 MTF2 GATA1 OVOL2 LIF SEMA4A SOX18 GREM1 ZNF706 ZC3H13 SOX2 EOMES WNT1 SEMA6D LRRK2 SMO FBXL17 RBM24 PSMB7 PSME2 RET SEMA4C TGFB2 NCOA3 ESR1 CRIPTO TEAD2 BATF CNOT3 TP73 OTP KBTBD8 PAFAH1B1 NTF4 MYB KLF10 ID4 PEF1 CDK2AP2 MSX1 ACSL6 POLR2F PSMD4 TP63 BRAF ZBTB16 TRIM71 ABL1 KDM3A GATA6 ALDH1A2 ACE PSMB6 HOXB4 HNF1B POLR2J PSMA5 BABAM1 FGFR2 PSMC5 SEMA4B WNT7A CUL4A GBX2 PSMC6 CITED1 PDCD6 LTBP3 MSI2 NAP1L2 PSMA6 HES1 SPI1 SEMA3G ARTN SOX17 SKI PSMD9 LIG4 POLR2L ERCC2 POLR2A PSMB1 VEGFC FOLR1 HMGB2 PSMD10 NUMB TAPT1 WNT10A PUM1 FGF2 MSX2 ITCH PSMB10 STAT3 PSMC2 FBLN1 YTHDF2 SEMA3B CX3CR1 NOG MEF2C GATA2 SEMA4D SEMA7A GSC TACSTD2 DPPA4 ZEB2 BCHE KDF1 FZD3 JARID2 PAX6 WNT9B NUDT21 SEMA3C PBX1 PSMD2 ASCL2 PSMD11 WNT5A PSMC1 PSME3 PRDM16 ZFP36L1 ASCL1 SEMA6C CYP26C1 SOX8 HNRNPU POU6F2 ZNF281 TCF3 GATA3 OVOL1 TGFB1 KITLG PSMF1 EPHA1 SEMA3A TWIST1 CX3CL1 SOX6 SIX3 GPM6A ING2 CD34 LAMA5 PAX2 NRG1 ZNF335 PSMA8 BCL9L RUNX1 BMPR1A TCOF1 ZFP36L2 NRP2 STRA8 EIF2AK2 PSMB8 SOX4 POLR2C RDH10 TBX1 MAPK1 REST VEGFA OSR1 EVI2B N4BP2L2 EFNB1 CNOT1 ALX1 NELFB WNT2B LMO1 POU5F1 OCIAD1 SEMA3F A2M NUMBL SETD6 LEF1 NFE2L2 RNF43 THPO FRS2 MECOM SEMA3E ARIH2 GNL3 TBX5 LIN28A NF2 ZHX2 MYOCD SMAD2 LBH PRDM14 FOXC1 PRICKLE1 LMO2 TBX2 FOXO4 ELF5 PRDM15 SETD2 NOTCH1 AGO3 PHACTR4 PDCD2 YAP1 CDK13 EPOP SFRP1 FOXA1 ZNF322 GLI3 TIAL1 HTR2B KDM1A SMARCD3 PLXNB2 GATA4 FGFR1 PSMA3 NODAL DHX36 PSMB5 WNT3 PDGFRA KCNA1 LOXL2 ANXA6 ABCB1 NANOG NRTN TAL1 FGF10 SNAI2 DOCK7 NF1 FERMT1 CDK6 SALL1 BCL9 BMP4 CORO1C GDNF PSMC3 PSMD8 PSMB3 PUS7 KLF4 KLHL12 NES PSMD7 SRF VANGL2 EDN1 PSMD5 POLR2D WNT10B SALL4 DISC1 PSMD12 PSMD6 SEMA5A KCTD11 ESRRB FZD7 NDE1 HHIP PSMD14 SETD1A VPS72 ACVR1 BMP7 PSMA1 SOX11 PSMA7 PSME1 SHH SEMA6B
Column: Table_1.xlsx-Sheet1-gene
Caption: A total of 392 genes from 19 stem cell-related biological processes were obtained ( **Supplementary Table S1**)  Click here for additional data file

Paper: PMC8667732
